Source: Rummagene, which extracts columns of genes from supplementary tables. Genes are given as human symbols even where the study used another organism, and not in the table's order.

Genes (30): ANKRD13A, ARID3A, ARPC2, ATP11B, BAZ1A, CAPZA1, CMTM6, COP1, CRLF3, CTDP1, CYB5R4, FAM53C, GRK6, H3-3A, IL10RB, LIMK2, MAPK14, MSL3, MTF1, MYD88, OSTF1, PFKFB4, PPP4C, RNF149, SLC12A6, TACC3, TRIM25, USP15, XPO6, ZNF746
Column: BRB3-14-e3341-s001.docx-2-Co-expressed_gene
Caption: fetal development (8 postconceptional weeks, PCW) to later life (40 years of age) (Table **S1**)  Table S1. RNA‐sequencing level with Z score of SRPK1 expression with its different structure and different age of brain (from http://www.brainspan.org/rnaseq/search/index.html).Table S2. RNA‐sequencing level of SRPK1 expression with Z score of different structure of adult human postmortem brain (from https://human.brain‐map.org).Table S3. Top 20 significant coexpression gene related to with SRPK1 (from https://genefriends.org).Table S4. Top 28 coexpressed SRPK1 genes with different human organ expression (from https://fuma.ctglab.nl/)  Click here for additional data file

Genes (7): CTDP1, H3-3A, IL10RB, MSL3, MYD88, SLC12A6, ZNF746
Column: BRB3-14-e3341-s001.docx-5-30_co-expression_genes_of_SRPK1_related_with_Diseases_from_ToppGene_7

Paper: PMC10757891
